Paper: PMC9125247
Source: Rummagene, which extracts columns of genes from supplementary tables. Genes are given as human symbols even where the study used another organism, and not in the table's order.

Column: fnut-09-881924.nxml--Protein
Caption: including 4 T cell immune activation markers (ZAP-70, CD69, CD82, and KIF23) (10–12, 26–30) (**Table 1**)  Upregulated cell activation related proteins in FIP-fve-induced Jurkat E6-1 cellsJAK3STAT1STAT3STAT5BSTAT6MAP3K20MAP3K2MAP2K1MAP2K2MAP2K3MAP2K7MAPK3p38α(MAPK14)FOSJUN-BELKAATFATF-7ICAM-1KIF23ZAP-70CD69CD82C9GZMA
Genes (21): ICAM1, STAT5B, C9, MAP2K2, FOS, ZAP70, STAT1, AATF, KIF23, MAP2K7, CD82, MAP2K1, GZMA, STAT3, CD69, JAK3, MAP3K20, MAPK3, MAP3K2, STAT6, MAP2K3
